Paper: PMC13772265
Gene lists read by software from the paper's tables and supplementary files (Rummagene). Names were converted to human gene symbols, whatever the organism studied; row order is not kept.

Column: v1.xml-Table_2-Gene; 13073_2026_1817_MOESM2_ESM.xlsx-Table_S6-Supplementary_Table_S6_Summary_of_variants_detected_in_POC_samples_by_genome_sequencing
Genes (28): ABCB7 ALAS2 CLPB CRB2 DHCR7 EFTUD2 FBN1 FGFR2 FLT4 GJA1 HNRNPK IKBKG KAT6A LYST MAGED2 MYH3 PIEZO1 PIGV PORCN PRF1 PTPN14 RNF213 SCN5A SLC12A3 SMN1 TLR8 TNNI3 VPS35L

Column: 13073_2026_1817_MOESM1_ESM.pdf-3-Unnamed_2
Genes (5): EFTUD2 FGFR2 GJA1 KAT6A PORCN

Column: 13073_2026_1817_MOESM2_ESM.xlsx-Table_S3-Supplementary_Table_S3_RPL-susceptibility_genes
Genes (19): AMN ANXA5 BTG4 BUB1 BUB1B F2 F5 KASH5 KHDC3L MEI1 NLRP2 NLRP7 NOS3 PADI6 REC114 SYCP3 TLE6 TOP6BL ZFP36L2

Column: 13073_2026_1817_MOESM2_ESM.xlsx-Table_S7-Supplementary_Table_S7_Distribution_of_positive_results_in_the_Intolerome_genes_categories
Genes (27): ABCB7 ALAS2 CLPB CRB2 DHCR7 EFTUD2 FBN1 FGFR2 GJA1 HNRNPK IKBKG KAT6A LYST MAGED2 MYH3 PIEZO1 PIGV PORCN PRF1 PTPN14 RNF213 SCN5A SLC12A3 SMN1 TLR8 TNNI3 VPS35L

Column: 13073_2026_1817_MOESM2_ESM.xlsx-Table_S8-Unnamed_1
Genes (7): ADAMTS16 FHL2 IRX2 NCAPG NCKIPSD RIIAD1 SRRD
